Source: Rummagene, which extracts columns of genes from supplementary tables. Genes are given as human symbols even where the study used another organism, and not in the table's order.

Genes (12): E2F8, COMMD4, CD86, AHR, DENND4A, AKR1C4, FKBP1A, E2F2, B3GAT1, CALM3, CARM1, ATG13
Column: ciaa462_suppl_supplymentary_materials.docx-0-ABCC4
Caption: detect sequence-specific cDNA probes. A total of 108 specific target genes are shown in **Supplementary Table 1**  Click here for additional data file

Genes (10): IL17F, LCK, JUNB, GRB2, JAK1, LTBR, IL2RA, M6PR, HSPA8, FOXP3
Column: ciaa462_suppl_supplymentary_materials.docx-0-FOS
Caption: detect sequence-specific cDNA probes. A total of 108 specific target genes are shown in **Supplementary Table 1**  Click here for additional data file

Genes (15): NDUFS1, MAPK8, NBAS, NPC1, MRPL13, NAIP, NFATC2, MCL1, NOD1, PARP1, MYT1, NFATC1, NMI, NDUFA2, NFATC4
Column: ciaa462_suppl_supplymentary_materials.docx-0-MAP2K7
Caption: detect sequence-specific cDNA probes. A total of 108 specific target genes are shown in **Supplementary Table 1**  Click here for additional data file

Genes (12): PRKAB1, PTPN11, PRKAA1, PIK3R3, PPIA, PTEN, PPP3CB, PTPRC, PRKCH, PUS1, PPP3CA, PIAS4
Column: ciaa462_suppl_supplymentary_materials.docx-0-PARP2
Caption: detect sequence-specific cDNA probes. A total of 108 specific target genes are shown in **Supplementary Table 1**  Click here for additional data file

Genes (17): SCP2, TGFB1, RPS6, SOCS3, STAT3, SOAT1, S100A7A, SNX5, SELL, RIPK2, RXRB, RPS21, SOS1, SYK, RANBP10, STAT5A, SRC
Column: ciaa462_suppl_supplymentary_materials.docx-0-PYCARD
Caption: detect sequence-specific cDNA probes. A total of 108 specific target genes are shown in **Supplementary Table 1**  Click here for additional data file

Genes (11): TRAF2, TNFSF10, TNFRSF1A, MACO1, VDR, TNFRSF10B, TNF, TRAF3, TRAP1, TNFRSF10A, UBXN1
Column: ciaa462_suppl_supplymentary_materials.docx-0-TGM2
Caption: detect sequence-specific cDNA probes. A total of 108 specific target genes are shown in **Supplementary Table 1**  Click here for additional data file

Genes (45): IL2RB, LCK, NAIP, SOS1, CEBPB, CARM1, TNFRSF1A, JUND, UBXN1, AHR, CFLAR, SELL, FKBP1A, MAP2K7, MAPK8, HSPA8, SOCS3, TRAF3, MCL1, PTPN11, TNFRSF10A, PTPRC, TRADD, PIAS1, RXRB, LCP2, RPS6, JAK1, CD86, PPIA, TNFRSF10B, PTPN6, NFATC2, RPS21, STAT5A, CBL, PIAS2, PRKAA1, JUNB, TNF, PRKCQ, PTEN, PARP2, PIAS4, TNFRSF1B
Column: ciaa462_suppl_supplymentary_materials.docx-4-A1_Label
Caption: detect sequence-specific cDNA probes. A total of 108 specific target genes are shown in **Supplementary Table 1**  Click here for additional data file

Genes (28): TNFRSF10B, PTEN, JAK1, RPS6, RXRB, UBXN1, FKBP1A, RPS21, PYCARD, CALM3, PIAS2, NOD1, STAT5A, TNF, TNFRSF1B, PIAS1, TRADD, LCP2, TNFRSF1A, PRKAA1, AHR, JUND, HSPA8, PTPRC, NFATC2, MCL1, JUNB, IL2RB
Column: ciaa462_suppl_supplymentary_materials.docx-5-B1_Label
Caption: detect sequence-specific cDNA probes. A total of 108 specific target genes are shown in **Supplementary Table 1**  Click here for additional data file

Paper: PMC7188184
